Paper: PMC12165811
Source: Rummagene, which extracts columns of genes from supplementary tables. Genes are given as human symbols even where the study used another organism, and not in the table's order.

Column: jci-135-183697-s238.xlsx-Table_S3-Gene_altered
Genes (9): FANCA, BRCA2, RPS19, RPL11, RPL5, FANCG, RPS26, RPL35A, RPS15A
